Paper: PMC5791310
Source: Rummagene, which extracts columns of genes from supplementary tables. Genes are given as human symbols even where the study used another organism, and not in the table's order.

Column: 12876_2018_Article_747.nxml--Unnamed_0
Caption: levels, we compared serum lipid and apolipoprotein levels between AA and non-AA genotypes of rs10**4**  Associations of serum lipid and apolipoprotein levels with rs1042034 genotype in HCV-positive and HCV-negative subjectsAA (n)TC–LDL-CHDL-CTGAPOA1APOA2APOBAPOC2APOC3APOE
Genes (7): TG, APOA2, APOA1, APOC3, APOC2, APOB, APOE
